Source: Rummagene, which extracts columns of genes from supplementary tables. Genes are given as human symbols even where the study used another organism, and not in the table's order.

Genes (10): PMF1, GRB10, IRF5, ZBTB42, AMH, CASP9, PIGR, EMC3, HEATR3, ETNPPL
Column: 42003_2025_9297_MOESM4_ESM.xlsx-Supplementary_Data_1-Unnamed_16

Genes (6): CASP9, BHLHE41, PIGR, SCARB1, GPR17, GRAMD4
Column: 42003_2025_9297_MOESM4_ESM.xlsx-Supplementary_Data_1-Unnamed_17

Genes (38): IRF5, SFMBT1, SPDL1, DPF3, STMN3, SCARB1, GRAMD4, TIPIN, KCNQ1, FANCD2, PALM2AKAP2, ZNRF3, AKT1, TLN2, MYO7B, THADA, TTC28, GMDS, PITPNB, ACTRT3, MAD1L1, AGMAT, TERT, PIGR, CDKN1A, LRP2, DOT1L, PROS1, EXPH5, MLLT10, INCENP, EPAS1, REPS2, CDK6, GRB10, MYEOV, INSR, CNEP1R1
Column: 42003_2025_9297_MOESM4_ESM.xlsx-Supplementary_Data_1-Unnamed_26; 42003_2025_9297_MOESM4_ESM.xlsx-Supplementary_Data_4-Unnamed_10

Genes (35): CCND1, ZBTB42, ETNPPL, CASP9, HEATR3, TERT, MAD1L1, TIPIN, TLN2, SPDL1, MLLT10, LRP2, GPR17, CDKN1A, KCNQ1, TTC28, SLC2A4RG, PMF1, EPAS1, REPS2, IRF5, PIGR, INCENP, INSR, SCARB1, EIF1B, PITPNB, GRAMD4, MYEOV, MUSK, PROS1, GMDS, EMC3, EXPH5, BHLHE41
Column: 42003_2025_9297_MOESM4_ESM.xlsx-Supplementary_Data_1-Unnamed_27

Genes (22): PIGR, PMF1, ACTRT3, EIF1B, CCND1, MLLT10, BHLHE41, STMN3, GRAMD4, IRF5, MUSK, PITPNB, TLN2, AP3D1, FIGNL1, FANCD2, EPAS1, ZNRF3, HEATR3, UBC, SFMBT1, HEPACAM2
Column: 42003_2025_9297_MOESM4_ESM.xlsx-Supplementary_Data_4-Unnamed_2

Genes (18): HEATR3, SFMBT1, AP3D1, ZNRF3, CCND1, PIGR, SMCO2, FANCD2, EPAS1, MLLT10, FIGNL1, PITPNB, EIF1B, IRF5, TLN2, PMF1, ACTRT3, GRAMD4
Column: 42003_2025_9297_MOESM4_ESM.xlsx-Supplementary_Data_4-Unnamed_3

Genes (19): MYC, EIF1B, PIGR, SVEP1, HEATR3, MLLT10, FANCD2, EPAS1, SSPN, AP3D1, CDK6, ZNRF3, CCND1, TLN2, SFMBT1, PITPNB, FIGNL1, PMF1, ACTRT3
Column: 42003_2025_9297_MOESM4_ESM.xlsx-Supplementary_Data_4-Unnamed_4

Genes (22): MLLT10, CDK6, GRAMD4, PMF1, IRF5, SFMBT1, PIGR, PITPNB, FANCD2, CCND1, PALM2AKAP2, GRB10, EXOC2, ACTRT3, SSPN, EIF1B, TLN2, HEATR3, EPAS1, DOT1L, ZNRF3, ART1
Column: 42003_2025_9297_MOESM4_ESM.xlsx-Supplementary_Data_4-Unnamed_5

Genes (20): GRAMD4, UBC, EPAS1, AP3D1, FANCD2, ZNRF3, GRB10, PITPNB, TMEM247, C9orf152, EIF1B, CA12, PMF1, HEATR3, MLLT10, PIGR, BHLHE41, LRP5, CDK6, SFMBT1
Column: 42003_2025_9297_MOESM4_ESM.xlsx-Supplementary_Data_4-Unnamed_6

Genes (19): EPAS1, SLC22A23, ACTRT3, GRAMD4, IRF5, GRB10, SSPN, PIGR, TESMIN, ZNRF3, MLLT10, PMF1, FANCD2, HEATR3, DOT1L, SFMBT1, EIF1B, TLN2, PITPNB
Column: 42003_2025_9297_MOESM4_ESM.xlsx-Supplementary_Data_4-Unnamed_7

Genes (19): SSPN, EIF1B, MLLT10, TLN2, SAMD9L, FIGNL1, EPAS1, ZNRF3, CCND1, PIGR, PITPNB, TXNDC8, FBXO11, SFMBT1, ACTRT3, AP3D1, FANCD2, HEATR3, PMF1
Column: 42003_2025_9297_MOESM4_ESM.xlsx-Supplementary_Data_4-Unnamed_8

Genes (21): FAM133B, PIGR, EPAS1, FANCD2, SFMBT1, EIF1B, DUSP22, MLLT10, PALM2AKAP2, HEATR3, ACTRT3, DOT1L, FIGNL1, SSPN, PITPNB, IRF5, ZNRF3, GRAMD4, SOCS5, TLN2, PMF1
Column: 42003_2025_9297_MOESM4_ESM.xlsx-Supplementary_Data_4-Unnamed_9

Genes (29): IRF5, CDKN1A, MYEOV, SCARB1, CHEK2, CCND1, EPAS1, INSR, PROS1, ACTRT3, GMDS, GRAMD4, ZBTB42, DPF3, DCAF4, TERT, EMC3, ZNRF3, MLLT10, MAD1L1, TTC28, FIGNL1, TLN2, REPS2, MYC, GRB10, DOT1L, KCNQ1, PMF1
Column: 42003_2025_9297_MOESM4_ESM.xlsx-Supplementary_Data_5-Unnamed_1

Genes (8): SHQ1, POT1, TERT, CDA, TNPO3, RTEL1, ATM, USP7
Column: 42003_2025_9297_MOESM4_ESM.xlsx-Supplementary_Data_8-Unnamed_16

Paper: PMC12780051
